Paper: PMC12520339
Gene lists read by software from the paper's tables and supplementary files (Rummagene). Names were converted to human gene symbols, whatever the organism studied; row order is not kept.

Column: pone.0334496.s006.docx-0-Supplementary_Table_6_Mixing_and_Dissolution_Procedures_for_Groups_1
Genes (6): PRB3, MSH5, BAG6, C6orf47, GPANK1, CLIC1
